Gene lists read by software from the paper's tables and supplementary files (Rummagene). Names were converted to human gene symbols, whatever the organism studied; row order is not kept.

Genes (15): SPI1, SIN3A, SETDB1, EPAS1, SIRT6, USF2, SP1, TP53, MYC, REST, TFAP2A, POU5F1, HDAC2, BRCA1, STAT3
Column: supplementary_table_3_bbaa245.xlsx-Sheet1-Guiding_co-factor
Caption: 24 guiding cofactors were validated to be associated with DNA methyltransferase binding by literature (**Supplementary Table 3**)  Click here for additional data file

Paper: PMC8293812
